Paper: PMC7997958
Source: Rummagene, which extracts columns of genes from supplementary tables. Genes are given as human symbols even where the study used another organism, and not in the table's order.

Column: 41598_2021_86465_MOESM3_ESM.xlsx-Sheet1-Gene
Caption: 27 loci were detected significant by at least one method (Table 3, Supplementary Table **S2**)  Supplementary Table S1
Genes (44): GAS1 CTSK FKBP2 M6PR FLII ELF3 ID2 JUN PHYH SOD2 YY1 CD14 TCEA1 ATOX1 TPD52L2 SNX2 NFKB1 FOLR1 B4GALT1 MAPK10 PIGF PTPN12 FH MAX SSR1 EIF5 U2AF1 CDH11 DDX1 IGF1R COPS3 FBN1 FOSB UGCG UBE2G2 FDPS LIMS1 IGFBP5 PTPRM CHD2 CAPZB ARHGAP1 TNFAIP3 PSMC2
